Paper: PMC12547210
Source: Rummagene, which extracts columns of genes from supplementary tables. Genes are given as human symbols even where the study used another organism, and not in the table's order.

Column: mmc3.docx-0-Gene
Genes (5): SLC26A3, CEACAM7, PI3, MUC4, MUC12
